Paper: PMC6890851
Source: Rummagene, which extracts columns of genes from supplementary tables. Genes are given as human symbols even where the study used another organism, and not in the table's order.

Column: fnmol-12-00252.nxml--Unnamed_0
Caption: to ENO2, only UCP4 mRNA was still significantly lower in NCS-1 KO (Figure 5, **Table 3**)  Relative mRNA levels in SN DA neurons of NCS-1 KO and WT, normalized to cell sizes, in respect to that of ND1 or ENO2UCP4UCP5DJ-1Cav2.3ENO2ND1
Genes (6): SLC25A27 SLC25A14 CACNA1E ENO2 PARK7 MT-ND1
